Paper: PMC3723148
Gene lists read by software from the paper's tables and supplementary files (Rummagene). Names were converted to human gene symbols, whatever the organism studied; row order is not kept.

Column: ECAM2013-824270.nxml--P450_isozyme
Caption: isozyme activities was somewhat different, but the IC50 values were all above 100 μg/mL (**Table 3**)  The effects of CP-001 on the CYP enzyme activities with preincubationCP-001 (μg/mL)1CYP1A2CYP2A6CYP2D6CYP2C9CYP2C19CYP3A4
Genes (6): CYP2C19, CYP3A4, CYP2D6, CYP1A2, CYP2C9, CYP2A6
